Paper: PMC12522344
Source: Rummagene, which extracts columns of genes from supplementary tables. Genes are given as human symbols even where the study used another organism, and not in the table's order.

Column: 10020_2025_1368_MOESM16_ESM.docx-0-Gene_symbol
Genes (9): SNAI1, PPIA, PPIB, UBE2I, CXCR1, CXCR2, ACTB, TBP, TUBB

Column: 10020_2025_1368_MOESM19_ESM.xlsx-LIEN_BREAST_CARCINOMA_METAPLAST-Unnamed_1; 10020_2025_1368_MOESM19_ESM.xlsx-LIEN_BREAST_CARCINOMA_METAPLAST-Unnamed_2
Genes (100): TMEM125, EPPK1, GATA3, REEP6, AP1M2, CA12, TMEM25, P2RY2, ZSCAN16, CRB3, KDF1, KRT19, GSTM3, ZFP62, REEP5, CEACAM6, INPP5J, PHOSPHO2, XBP1, CCDC125, ARSD, ELF4, DYNLRB2, VAV3, TOM1L1, SLC25A4, KLHDC9, ACOX2, IL20RA, RSPH1, CLDN7, PIP, STK16, ZG16B, DNALI1, NME5, ELL3, NHERF1, FRZB, MYO5C, ABAT, KRT18, CDH1, AR, C11orf52, LRRC17, FSIP1, LAMP5, ITGAD, HCAR1, TFF3, MB, THRSP, HID1, TTC39A, AZGP1, CST6, PLEKHA6, MMEL1, SCGB2A2, TESMIN, NAT1, RET, ACOT4, PRR15L, EPCAM, SPINT2, ZNF552, JCHAIN, TRPS1, ZDHHC11, ABCC11, DACH1, PTGER3, RTN4RL1, TBC1D9, FOXA1, SERTAD4, CYP4Z1, IFI44L, EPN3, DNAJC12, SCGB1D2, FXYD3, MYB, GRHL2, SPDEF, TPD52, ESR1, CREB3L4, DHCR24, FBXL16, BIK, EFHD1, ERBB2, COX6C, TSTD1, MAL2, NPDC1, MANEAL

Column: 10020_2025_1368_MOESM19_ESM.xlsx-LIM_MAMMARY_LUMINAL_PROGENITOR-Unnamed_1; 10020_2025_1368_MOESM19_ESM.xlsx-LIM_MAMMARY_LUMINAL_PROGENITOR-Unnamed_2
Genes (54): LBP, QPCT, ASIC1, CCDC88B, SECTM1, TNFAIP2, MELTF, GALNT15, HAPLN3, NOXO1, PIGR, CXCR4, SLC13A2, RPS6KL1, ATP6V1C2, RASAL1, CD14, RASGEF1C, NCALD, C3, DAPP1, KIT, ALDH1A3, CTSC, PLB1, C1QTNF1, BBOX1, IL4I1, HIVEP3, FOXI1, TSPAN33, FOLR1, S100A8, IL15, GGT5, SORBS2, ATP6V1B1, PDZK1IP1, WFDC3, XDH, ITPR2, LPCAT1, CLDN1, RFTN2, ELF5, GJB2, GNE, C10orf90, CKMT1B, SLC28A3, ANPEP, ACSL1, HSD17B12, SLC34A2

Column: 10020_2025_1368_MOESM19_ESM.xlsx-SMID_BREAST_CANCER_ERBB2_UP-Unnamed_1; 10020_2025_1368_MOESM19_ESM.xlsx-SMID_BREAST_CANCER_ERBB2_UP-Unnamed_2
Genes (129): EIF5A, CRISP2, CLIC3, CATSPERB, PPP1R10, SCNN1A, AR, PRMT7, CRYBG1, WWC2, SLC12A1, GSE1, BIK, PLPBP, LDLR, FASN, SRSF6, IL13RA1, ITGB6, ALDH4A1, CLCA2, TRIM3, AKR1B10, SNPH, UCP2, SLPI, ANP32A, S100A8, CEACAM6, AQP3, ORM2, NVL, NOL3, SQSTM1, CD46, MMP15, GSDMB, FFAR2, ABCC2, RRP7A, ACE2, UBE2M, WIPF2, PAPSS2, FA2H, DUSP6, ABCC6, TMC5, SCD, ELL2, IGF2R, SUPT6H, GRB7, KRT24, PRODH, PGAP3, DDC, PSMD3, TMPRSS2, CRISP3, CD164, GALNT6, TRAF4, GGT1, ALDH3B2, HPX, APOD, EFNA3, SCGB2A2, TFAP2B, S100A9, PLEKHA6, SPTLC2, SLC2A10, GCAT, STARD3, CYB561, BRINP3, FAIM2, TSPAN1, NQO1, CDK10, PEX11A, LPCAT3, QPRT, GOT1, SRPK3, MED24, TMED2, SLC37A1, FUT3, KYNU, TM7SF2, ATP2C2, ALCAM, TSKU, KIAA0319L, LAMA4, MUC1, PIP, PNMT, SCGB1D2, LRP1, ASS1, C2orf72, LBP, KMO, TSPAN8, CAMP, TRPM4, S100A7, MED1, NUDT4, LRRC31, ASPH, ABCA12, CPD, P4HB, ERBB2, SLC44A4, SEC24D, CORO1B, G6PD, MPHOSPH6, NCOA3, ACSL1, SERHL2, TRPV6, ABCC3

Column: 10020_2025_1368_MOESM19_ESM.xlsx-ROY_WOUND_BLOOD_VESSEL_DN-Unnamed_1; 10020_2025_1368_MOESM19_ESM.xlsx-ROY_WOUND_BLOOD_VESSEL_DN-Unnamed_2
Genes (21): SCGB2A2, ATP1B1, PROM1, EPB41L4B, SOX9, CEACAM6, ERBB3, F5, ANXA8, C1orf116, KLF5, S100P, DSP, RNF43, KRT15, FBXO9, KRT14, CD24, SFRP1, GABRP, ATP8B1

Column: 10020_2025_1368_MOESM20_ESM.xlsx-Sheet1-Gene_Symbol
Genes (8): CDH2, KRT18, OCLN, CLDN1, FN1, CDH1, VTN, KRT8
